Source: Rummagene, which extracts columns of genes from supplementary tables. Genes are given as human symbols even where the study used another organism, and not in the table's order.

Genes (5): BCL2 ELAVL2 MAF SCN2A ZNF532
Column: 13048_2024_Article_1402.nxml-Table_1-Genes

Paper: PMC11036584
